Paper: PMC11197253
Source: Rummagene, which extracts columns of genes from supplementary tables. Genes are given as human symbols even where the study used another organism, and not in the table's order.

Column: 12917_2024_Article_4129.nxml-Table_4-Gene
Genes (6): SLC2A1 LDHA CRAT H2AZ1 FABP3 GAPDH
